Paper: PMC11091103 (part 1 of 4)
Source: Rummagene, which extracts columns of genes from supplementary tables. Genes are given as human symbols even where the study used another organism, and not in the table's order.

Column: 41467_2024_47634_MOESM4_ESM.xlsx-Fig_3c-GeneName_1
Genes (1383): MAN2A1, SEC61A1, BROX, IL6ST, ZMPSTE24, ARMC10, SPNS1, RIT1, ATP5PD, PA2G4, DDX50, PRPF8, MCM4, LGALS3, CERS5, EXT2, GLG1, TBCD, RECQL, DYM, COASY, C5orf15, DOLK, SLC16A6, ARL8A, MRPL21, FKBP11, PLOD3, AP5B1, MRPS10, COQ9, GPRC5A, SURF2, KDSR, PLA2G15, LRRC40, KIRREL1, TMED5, CST3, ALPL, CD55, NUCB1, SLC5A3, BTN3A2, TOMM70, DDOST, RECQL4, CMAS, CLDN1, NCLN, C3, HSD17B10, ORC2, SDF2, PGAP4, ITGB8, ATP5ME, IMMT, NDUFS1, DNAJB11, MAN1B1, CSGALNACT1, TMEM205, WDR3, DYNLRB1, MIMS1, AUP1, MPC1, CLCN3, IPO4, AP3M1, BCAR3, ABHD6, HACL2, PPIF, CISD1, ARL6IP1, GTF2I, PYURF, POFUT1, APMAP, TMEM222, MTDH, HPCAL1, GGA2, MRPL4, ABCF2, GNG12, PTGES, HSD3B7, LANCL1, MYOF, SLC7A2, TAPBP, ATF6B, SCRN1, ATP6V0A2, MRPL38, MPPE1, DDX54, NDC1, AIDA, SLC38A10, DHRS3, VDAC1, MICU2, PLD3, LPCAT1, POMGNT2, GGCX, TOMM7, COX11, SLC27A4, POLR2B, ROBO1, FYCO1, SLC30A1, NDUFAF3, PGRMC2, PKD2, TMX4, CD63, REEP3, MARCHF5, OTULINL, ACBD3, RIC8A, PCYT2, LETM1, BCAM, ACADL, AGAP3, TMED4, PARP1, EPHX1, DDX51, POMGNT1, YIPF3, MRPL37, WNT7B, SACM1L, MRPS35, MPV17L2, ITGA6, TMEM65, COQ7, INTS2, MICOS10, NPR1, SDF2L1, MTX3, MRPS6, ATL2, CPD, BDH1, HEG1, CHCHD3, LRP10, SLC25A44, CADM1, CTSB, STIM2, AGFG2, SGPL1, CDIPT, HCCS, SRPRB, HNRNPM, VPS37B, NPTN, EXOG, NOC4L, MRPL10, GOLGA2, ABCB7, ACAP2, MRPL11, MRPL47, CLPTM1L, BTN2A1, MT-ND4, ATP11B, SH3BP4, SPG7, SELENOS, FADS1, TMEM33, CIZ1, PRIM1, SNX12, LPCAT3, ARMCX2, ATP9A, SLC12A7, HSDL2, NOMO2, UBE2J1, DHRS7B, MATR3, XPR1, PAWR, MED6, LSS, WNT5A, TFRC, MRPS15, MRS2, TM9SF3, NPR3, SLC15A4, MYO18A, CDH11, CCNY, TMEM259, VAMP4, MED17, PRSS21, PRPF6, RABEP1, MIA3, MESD, ITSN2, ALG9, TECR, ATAD3A, ACP1, GET1, NDUFB7, RAB22A, TTYH3, SEC63, GNPTAB, YIF1B, VDAC2, ATP2C1, MRPL53, MRPL58, SDHA, SLC3A2, TXNDC15, KIR2DL5A, HADHA, MED15, SCAMP3, GTF3C3, AFG3L2, SYTL4, EBP, DDX18, STX2, UQCC1, ITGB4, MYBBP1A, GPC5, AP3B1, DLGAP4, MRPL2, CD83, AQR, ATP5PO, MRPL18, MOB4, CCDC90B, FLOT2, GUSB, ANXA4, SUCLG2, STIM1, PRAF2, ARL6IP5, CACNA2D1, ALDH16A1, INTS1, ABCC5, ARF5, MRPS7, DEGS1, SLC19A2, MRPL48, SMARCA4, ATP13A2, ACADM, MED4, SENP1, TAP2, MICALL1, FAR1, SCAP, GPR107, SLC11A2, CUTA, NCAPH2, ACADVL, BZW1, NIPSNAP2, GNL3, RAB3D, RBMX, CPNE8, TOPBP1, PTGS2, BIRC6, PAFAH2, ALPP, GNB1L, AP5Z1, NDUFB10, JPT1, PTPRK, YEATS4, SLC25A32, PRPF40A, ANKRD13A, LUZP1, PAF1, PYGB, POM121C, NDUFA10, L2HGDH, CYB5R3, TRAM2, FNDC3A, MFSD12, CXADR, MICU1, SNTB2, TIMM10, SAR1A, STOML1, TGFBI, GTF3C1, RRAS2, COX6C, RDH11, SPPL2A, MRAS, MRPL9, EMC4, LPCAT4, GRN, SMPD2, CANT1, ILF3, DMXL2, RAB5C, INSIG1, CTSA, SLC38A1, SEC22A, MRPS30, TIMM17A, ARF3, PJA2, CDC42SE2, HM13, SNRNP200, MRPS14, TUFM, ETFDH, NTPCR, POMK, API5, LRRC8A, RNF121, ACSL3, ATRN, SELENON, IPO5, SLC16A3, PGAM5, MRPS25, ABCC1, PLXNB2, CAMLG, SLC12A4, KANK1, COLGALT1, ROR2, COX5B, GNAQ, SERPINB12, DNAJB12, OSTC, MINDY3, DNAJC10, DIP2A, ATL3, DNAJC1, LPCAT2, CDKAL1, NAT10, MT-ND5, M6PR, MLH1, PLSCR4, RHBDD3, VMP1, KXD1, HNRNPK, ATP6V0C, SLC67A1, BSCL2, CCDC51, ITPR2, MIA2, HAX1, STX12, SPCS2, TMEM248, MTA2, CYP51A1, NME4, THBD, TMEM9, KRIT1, DDX39A, ATP5F1A, MST1R, ECPAS, GHDC, KCTD12, P3H1, ICMT, ATP2B1, MCU, EMC2, NAXE, USE1, ABCA2, GALNT2, ZDHHC5, STX18, PLXDC2, B4GALT1, BLOC1S2, COG1, EHBP1L1, HNRNPU, SELENOT, SLC41A3, CAP1, SYNE1, SLC4A2, SYNRG, ATP1A1, VAT1, STRN4, LRP1, MUC16, TRAM1, MTG2, SEL1L, SLC25A40, RAB30, COX5A, HACD3, MFN1, MED14, NENF, AGPAT1, ALG1, GORASP2, MLEC, MTCH2, TOR1AIP1, ABHD12, EFNB1, SLC35B2, MPC2, CDC5L, PDIA5, MRPL27, GAA, MRPL42, NELFE, ADCY3, CNNM4, PRPF19, ABCC3, GBA1, ANXA2, PTPMT1, MAN2A2, TM9SF1, COL7A1, DPM1, ATP11C, ACTL6A, LRPAP1, DHRS7, VASN, CANX, CPSF6, AP3D1, SCAMP1, CPSF7, MT-CO2, TDP1, UXS1, ANKLE2, MGAT2, MXRA7, ATP5PB, RECK, CDC42BPB, CCDC47, CD99, UQCRH, TPCN1, PLD2, LEMD3, IGF2R, SLC20A1, PPP1R16A, TCAF1, GOLM2, PNKP, DGCR2, GORASP1, FAM20B, DAP3, TANGO6, MRPL24, F3, EPS8, MRPL54, ILF2, SDC4, WRNIP1, CPSF2, CYP20A1, DHDDS, NONO, MLF2, YIF1A, MRPL3, SAMM50, DHCR24, OSMR, SLITRK4, AGRN, CACHD1, MRPL44, TAP1, MRPL13, ATP1B1, OSGEP, SOAT1, ASPH, SLC30A5, MCFD2, TOMM20, DNAJC11, NUP54, YRDC, TPBG, CALU, FOLR1, GOLT1B, PVR, TIMM13, TIMM44, SLC75A1, PALS1, DCBLD1, PLD1, EPCAM, PIGO, COL15A1, CDH2, TOR4A, CLGN, PNN, ADAM10, SFXN2, MCM3, RSL1D1, SNAP23, ATP2B4, NCSTN, EEF1A2, FKBP10, EMC7, LETMD1, HMOX2, ACSL4, YME1L1, WFS1, PPIL2, TIMM23, VLDLR, GNAI3, SLC29A1, CCZ1B, PLOD1, ERC1, FDXR, SLC25A26, MAOB, MTG1, UTRN, LMF2, SLC30A9, MRPL49, ICAM1, AP4E1, GPHRA, MGST1, MRPL46, CCDC25, SFXN1, VPS16, QPCTL, TRAF7, DIP2B, SLC4A1AP, COQ3, FLOT1, MRPS2, CTSC, FKBP15, LMAN2L, ITGA1, GRPEL1, NDUFA13, LRP8, UQCC2, RAB11FIP5, NDUFS2, ST3GAL4, ATP5MF, PTPRF, AXL, STAU2, TUBA1B, HADHB, TMEM165, FDFT1, RPN2, MACF1, NUCLEOLIN, SCCPDH, SYT11, SORL1, TMEM147, VPS35L, ECE1, XRN2, NECTIN3, SCRIB, MAIP1, SLC1A4, F11R, TOR1AIP2, HSD17B7, APOL2, FOCAD, S100A10, RIPOR1, CPT1A, TNS2, LMNB1, TTK, PIEZO1, CRIM1, ERGIC3, BORCS6, RHBDD2, MSMO1, TOR1B, MDH2, GPAM, GGT7, ABCB1, NDUFAF4, AKAP8, MAEA, EMC10, MOSPD2, BRAT1, HMGCR, ADCY9, MCAM, SAMHD1, NNT, ITGA2, XXYLT1, SLC4A7, ELMOD2, MRPS26, NDUFS7, CNP, MSH3, MTARC2, MORF4L2, KDELR1, SCO1, ERGIC2, PRCP, TM7SF3, RDH10, LRP11, SLC26A2, NCAPG2, VMA21, RCC1L, CNTNAP1, COQ8A, TMPO, FAM174A, VPS45, MRPS18A, DDX52, APOOL, MFSD6, MAGT1, PELP1, DSC3, ITGB5, PIP4P1, LRPPRC, EREG, CDC42EP4, COBL, ARID2, CPS1, EPM2AIP1, TIMM17B, HSPG2, UTP20, FOXRED1, PLOD2, PIGG, RAET1G, OS9, IKBIP, LAMTOR2, TMX3, MT-ND1, OGFR, NLN, ATP6AP2, SPTLC1, SMPD1, MET, SERPINH1, IL1RAP, POFUT4, MACO1, EXTL3, WDR13, GPD2, MAN2B2, RTN4, CORO1C, MTX2, LNPK, VAPB, ATP2A2, TOMM22, OMA1, SLMAP, SRPRA, GLT8D2, SLC49A4, MRPL55, CAP2, COQ6, UNC93B1, KTN1, MRPL40, ANXA6, FRAS1, ENG, OCIAD1, H4C1, CSPG4, MYO1B, ADAM15, FRMD3, CTSD, PTPRE, ANO10, NECTIN2, LIN7C, STRN3, CA12, VPS13D, SEMA4C, ATP2A1, MED13, FAM234A, GOPC, MAP7D3, ATG9A, LAPTM4A, SURF1, ACTBL2, MRPL15, P4HTM, SORBS2, SERPINB1, EDEM3, SLC25A13, PTGFRN, PALM, CD58, FBL, GALNT7, VPS37C, LRRC8D, MPDZ, YIPF6, COMTD1, WARS2, TDG, TMEM186, CELF1, ADPGK, GOLIM4, MRPL39, TRAP1, CLIC1, EPHA2, FAT1, TFPI, NCOR2, CDC42EP1, POM121, LDLR, MRPL17, STOML2, DAGLB, NSDHL, BCAP29, EXD2, MSH2, TIMM8A, SIPA1L1, SLC35G2, PANX1, LLGL1, SLC25A3, ATP5PF, KIF13A, MRPS34, PIGS, VPS18, MTCH1, SEMA3C, ACP2, NCAPD3, COX15, SLC38A5, RUSF1, SLC9A1, PPP2R1B, NOTCH2, PDIA3, ADGRE5, PEF1, SLC25A12, SMPD4, EHD4, RETREG2, HCFC1, ANKH, SLC25A10, DNM1, NAGPA, MRPL12, RP2, NOP14, TMEM106B, GALNT1, MYADM, CHID1, GNA11, TMEM97, NAPG, PITPNB, ITPRIP, DDX46, CDK9, PLEKHM2, TTC7A, DPY19L1, HLTF, OGDH, STK11IP, PIGT, UBAC2, ERP44, PPIB, STS, TNFRSF10B, HEXB, LPL, ESYT1, PTPA, MTARC1, PLEKHA2, AMIGO2, NMD3, GLT8D1, SSR1, SYNGR2, PLAUR, GHITM, COG6, SCARA3, BCS1L, PMEPA1, CCPG1, TMEM70, LY6K, TMED7, MRPL51, NOP56, MRPL22, CSNK1G3, SFXN3, MRPL33, SLC38A12, PODXL2, RMDN3, SLC25A11, ENTPD7, RAD50, NDUFB8, ITPR1, MUC1, NRBF2, STT3A, SEPTIN2, LAMTOR1, ABCC9, PLGRKT, TOM1L2, AGPAT5, GANAB, SPTLC2, CEP55, GOLM1, SNAPIN, MARK2, MTUS1, EMC1, ERLIN1, ATP5F1B, NDUFA9, ADGRE2, SYVN1, CEMIP2, SLC9A6, LAS1L, ATP6V0D1, MIGA1, MYCBP2, MANBA, MOGS, MRPL52, SDC2, ATP6AP1, TMEM43, A4GALT, RAB34, BRIP1, TPST1, RER1, GPRC5C, HSPA9, ERGIC1, CLCC1, BPHL, RND3, SCO2, STBD1, CHD4, NVL, ITGA3, VPS39, MRPS5, SLC25A5, UQCRC1, ALG13, TM9SF4, IGF1R, MRPL41, MRPS9, NIPSNAP1, MAN2B1, DIPK1A, PPM1G, MEST, NRBP1, ERP29, ATP5F1C, P4HA1, TMED3, APPL2, MELK, NHERF1, CBFB, LGALS3BP, ATP1B3, ANXA7, CT83, SQLE, PMPCB, ANKZF1, CLMP, UTP18, CTSZ, TMED2, POLE, IGSF8, BORCS5, SLC33A1, VPS11, WTAP, MARCHF6, NUBPL, ERO1A, EXOC6B, NEU1, CYBC1, NUP58, HNRNPUL2, GLCE, TTC19, TMEM62, ATP13A3, MRPL14, PSEN1, ABHD17B, MRPL23, SEPTIN8, FUBP3, GCAT, MED12, NFXL1, GOT2, NOA1, SLC7A6, NUMB, ANPEP, TMEM263, CCDC77, LRRC8C, DNAJC19, QSOX1, CAV2, DDX56, HPS6, CHDH, ZFPL1, ARL6, QTRT1, MPP1, PTBP1, HYOU1, HNRNPL, NUP62, PIGU, LARP1, KGD4, BET1, SLC25A1, EHD1, B4GAT1, EFHD2, FNDC3B, MRPL16, MRPS28, SLC39A7, ACAD9, CYRIB, SSR4, SNX4, NHERF2, ABCG1, ALG11, FUNDC2, ARMCX1, NUDT9, PCSK9, MED16, COA3, DSP, DHX34, SGMS1, FAF2, HIGD1A, SNX18, FKBP2, SDHB, NUP210, EMC3, INPP5A, TMEM14C, PMPCA, PPOX, SWAP70, KIFC1, RFTN1, MRPL30, PODXL, VANGL1, SEPHS1, TMEM209, DDX19B, HSPE1, TCIRG1, TBL2, IFITM3, RNPEP, NELFCD, MYPN, ABCF3, ODR4, MRPL19, RETREG3, CLK3, MAVS, HSD17B12, ADAM9, GRAMD1B, ADAR, LEMD2, NOL9, CYB5R1, EGFR, ADCY6, TLN2, ARFGEF3, LMNB2, AP3S1, MGST3, SNTB1, CAV1, GXYLT1, KCNK1, SLC1A3, JPH2, TPCN2, PON2, UQCRB, RIF1, CD46, SUN1, HSD17B8, HS2ST1, RMC1, DNER, DHX38, CYP2U1, CERS2, SLC25A25, SCD, KIAA1549, MICOS13, NCEH1, ALG5, GGT1, COG7, GOLGA5, STX7, ZBED1, CTDNEP1, IMMP2L, PHRF1, SLC26A6, NDFIP2, CDCP1, NDUFB6, TMED10, NUP50, NDUFS3, RTN4IP1, ERMP1, RAB5B, BMPR2, CHERP, UGT8, SCFD2, RAB27B, TGFBR1, DNAJB14, SLC2A13, CTSL, ALCAM, MRPS31, PTPRM, FECH, ABCC4, SEC22B, ATP5MK, MYORG, IVD, DSG2, CEPT1, GAS1, SNAP47, PCYOX1, QSOX2, HNRNPA1, PALMD, QTRT2, ERBIN, KPNA6, NEXN, ESYT2, MMGT1, NDUFS8, MRPS18C, PTPRJ, ATG2B, DDX19A, THBS1, LZTR1, KIFC3, RALA, SEC11A, GNAO1, TPR, SLC1A5, AVL9, KIF1B, RDX, SLC25A15, XAB2, MRPS22, MFF, TMEM168, SLC12A6, SUN2, L1CAM, CMTM6, PSAP, BSG, KIAA0319L, ITPR3, HMGB1, HNRNPLL, DDX47, ACSL1, RAB42, ANXA3, PIGK, OXA1L, KIAA2013, BZW2, SEZ6L2, DCXR, DHX37, RRBP1, REEP5, STOM, ITGB1, STT3B, TM9SF2, SDF4, ALDH18A1, COQ5, MAP4K2, ATP13A1, TPRG1L, PGS1, ABHD16A, DDX24, NPC1, PDZD8, ZC3HC1, VPS33A, NDUFB5, EPPK1, PLRG1, UQCRC2, SLC7A1, VAMP7, HEATR1, ATAD3B, B3GLCT, APLP2, PTP4A1, RELL1, CPT2, CPM, TMPPE, PKP1, ITGA11, TMEM126B, SYNE2, NDUFB11, BCL2L13, NAP1L1, SLC25A6, GNL2, HNRNPA2B1, MICA, RBM19, FEN1, DLG5, TMED1, ATP2A3, PREB, ANTXR1, SLC25A46, SCARB1, IFT122, TMEM115, FIBP, ABCB10, ELOVL1, SCYL2, MGAT1, SDHC, MTX1, PHB2, SLC6A6, UQCRFS1, MAN1A2, CDH13, GALNT4, VRK2, KNSTRN, MED1, CLPTM1, PXYLP1, GALNT3, EWSR1, GLIPR1, RCC1, MRPS27, ABCB8, LRP5, SEL1L3, ARL8B, CLCN7, NDUFA7, SLC25A22, BNIP1, TNPO3, SGTB, SLC2A3, LMBRD2, GPAT4, RRAS, TVP23B, PNPLA8, SQOR, SGCE, TMTC3, CD276, CNN2, TBC1D9B, SYNCRIP, PLXNA3, RTN3, SCARB2, MT-CO1, TAMM41, ANKRD17, SLC1A1, ADAM12, SLC7A11, SLC25A24, MRPS21, MYO1E, GPRIN1, TMEM126A, MRPL45, CD320, LMAN2, ITGA5, TRIP11, CYC1, NDUFAF2, MKI67, HFE, KCNN4, SIDT2

Column: 41467_2024_47634_MOESM4_ESM.xlsx-Fig_3c-GeneName_2
Genes (1279): MMS19, ACTB, PCYT1A, VPS13A, MADD, RCC2, NCDN, OSBPL11, TAB2, CLU, SHB, XPO6, RPLP0, TUBGCP6, NPM1, MTOR, ARMC1, GBP1, FXR1, NBEAL1, PEX6, OSBPL9, EPS8L2, WDR24, COX4I1, TRIP6, ARPC2, ABR, GOLGA3, NUP153, EMD, SORT1, AIMP1, ZBTB33, DAB2, KPNB1, UBL4A, ALDH3A1, PBXIP1, KIFAP3, SEC23B, RANBP9, RAB6A, MAP4, ARHGAP35, NUMA1, RAB11FIP1, CAPN2, RAB23, PFKM, CARMIL1, PSMD12, ARPC3, UBXN1, ALG2, KRT18, CTNNA1, CCNB1, PAFAH1B3, GAPVD1, SMAD3, DOCK9, DOCK1, KRT2, ADD3, SH3GL1, BET1L, GBF1, RABGGTB, ECI2, ATP6V1E1, ARG1, XPC, ARL2, PARVB, AIFM1, TOM1, WLS, YBX1, PRKAR1A, GCHFR, AP4B1, AAAS, FNBP1L, HNRNPF, FKBP5, PHKA1, DCTN2, EXTL2, LIMS1, HTATIP2, GOLPH3, RPS24, PDCD6, VPS26B, ACTR2, RRP12, RPL5, GSK3B, LRBA, UBAC1, EXOSC10, NUFIP2, NDUFV2, GAPDH, SNX15, FABP5, TUBGCP4, KIF3B, OASL, HEATR5B, SNAP29, SBF1, WNK1, PPP1R12A, PTRH2, TACC1, VAMP3, KPNA4, ANXA1, FARSA, PAPOLG, EPN1, SLC44A1, NOTCH3, RNF13, PSMD11, DDX1, RIPK1, DDX55, PNPLA4, VPS33B, ARF4, PLCB3, THEM4, OAS3, USP14, MVB12A, GOLGA4, FRMD8, NIBAN2, AKR1A1, PIK3C2A, FERMT1, RPS3, BID, EIF4G2, GNAI2, PRRC2A, DLST, PSMB2, VPS28, PUM2, SEC13, AP2A1, TUBGCP3, KATNB1, GOLGB1, PSME2, GSN, GRIPAP1, CD109, AP1S1, MTHFD1L, MAP7, PI4K2B, VPS37A, PAFAH1B2, CDV3, RPS18, PKN2, DNAJC2, PRKDC, CUX1, FNTA, SPTBN1, NCAPD2, RPL10, CUL3, TUBGCP2, RNF34, FARSB, MTMR2, FTL, RPS10, ACIN1, ARFGAP2, SNX5, CD2AP, OPTN, ARHGEF2, SIGMAR1, PES1, FAM162A, SUMO1, HIP1, NUBP1, SPECC1, BAG6, MAP3K7, LDHB, RANGAP1, PSMC2, PPP1CB, TBC1D2, ITPK1, SURF4, TNFRSF10A, PSMC1, CDC42EP2, OSBPL3, PSME3, SERPINB6, NDUFV1, STX5, UBR4, DHODH, FERMT2, RIN1, CALR, UBE2J2, KIF21A, DIAPH1, ACLY, CHMP4A, MBP, CDK7, PRRC2C, EPHB4, PDE4D, DECR2, RPS6, RAB1B, AVEN, RUVBL1, GCC2, CTNNBL1, BYSL, C2CD5, KRT8, ILK, EEA1, GLUL, GSTK1, TMEM214, VPS52, MAPK3, PDCD10, GEMIN5, RUVBL2, HMOX1, PEX19, CFL1, RPS14, C1QBP, TTF1, ABCB6, HTRA2, RHOT2, PML, SPTAN1, UBA5, PMS2, NDUFAF1, RPL8, SRPK1, GDI2, LMO7, NMT1, USP8, CAST, EIF2AK2, MAOA, SVIL, UBQLN4, RPS27A, GNPAT, DDX6, RPL14, HELZ, GNB4, PKMYT1, CASP1, MSTO1, CDK5RAP3, CDK5, PIP5K1A, KIF5B, CUL1, RPS15, RAB11A, RAB3GAP1, GGA1, RAB5A, HSPA6, PRDX6, DDX17, UBQLN2, JPT2, DBNL, ABCD1, NUDT1, PRKACA, GIGYF2, IDE, CBL, BAIAP2, NAA35, ATIC, SNX27, ENDOD1, RAB13, CRKL, ATG16L1, NSF, ATP6V1B2, GCC1, JMJD6, UNC13B, UFD1, DDX41, RPN1, CC2D1A, TOR1A, RDH14, HSPA14, COPE, PCM1, ARFGAP3, COG3, FAF1, TRAPPC3, MAPRE1, PARP9, ARFIP2, PLS3, ZYX, PDE6D, TELO2, HNRNPC, SAR1B, PPIA, KRAS, NDUFA12, BCAR1, PSMD2, MYO1C, PNPT1, GPI, DDX20, IFI35, ANKFY1, TGM2, IFI16, NMI, RRAGC, ANXA11, BRAP, MCTS1, RANBP2, PTGES2, UFL1, VPS36, ATG5, STXBP2, GOLPH3L, YES1, DNAJA3, MYO5A, BICD2, RPS19, ECH1, HUWE1, HDAC3, PALLD, RAPH1, DYNLL2, ATP6V1H, GYS1, EEF1A1, WDR45, RAP2C, PHLDB2, ZW10, CALD1, AHNAK2, RACGAP1, VTA1, RPS4X, DPYSL2, PXN, NF1, ERBB2, NF2, ATAD1, PAK1, ACAA1, JUP, RAB18, NCK1, NAPA, PPM1A, EDC3, SH3D19, FMNL1, LONP1, UBXN6, KPNA2, LIMD1, BAG3, LMNA, PPM1B, ASS1, DVL2, GK, EIF5A, AGO2, STK24, CASP8, MAP1B, FXR2, EIF2S1, FKBP8, DMD, PRKCD, MIOS, STX6, SH3KBP1, MFN2, PTCD3, RPTOR, DHX9, BCL3, CASK, MICAL1, YWHAG, ARHGEF5, KIF2A, SDCBP, SCP2, MYO19, APP, MTHFD1, NBAS, TBC1D13, TYSND1, ATP6V0A1, CIT, CLNS1A, HBS1L, ENO3, BCL10, RPL13, HMMR, ACTN1, CRCP, SPG11, ZFYVE16, AKAP13, ASCC3, MPV17, ATF6, SNX9, EXOC3, CLTCL1, AIMP2, PTPN2, NCAPG, ARAP1, PLSCR1, RAC1, RAF1, RPL4, DCP1A, PAK2, SERBP1, USP4, ARMCX3, CNOT2, PPP6R3, DAG1, HEXA, PSMC3, PPP1CC, SLC2A1, KHDRBS1, BAX, S100A16, ATP7A, VPS26A, ABCA12, PPP5C, CYCS, EPB41, EIF3F, RAPGEF6, NCAPH, VPS29, OPA1, CLASP1, OGT, SERPINB9, SPG21, AGPS, CNEP1R1, VAPA, CALCOCO2, GABARAPL2, SCYL1, VTI1B, DDX42, TOMM34, TSC1, CHMP2B, AP2S1, ALYREF, SLC27A2, STK39, GOSR2, AMOTL2, BRPF1, ROCK2, VCP, RAB1A, OGA, RPS2, NME2, PNPLA6, PFN1, TACSTD2, AKAP1, CSNK2A2, DDX3X, SLC35F6, NRP1, BAIAP2L1, EIF2B1, TYK2, COPG1, VPS4B, HSPA5, FLAD1, PFKL, RPL18A, DIS3, CAPN1, GOLGA1, GAK, LARP4B, RAPGEF1, EXOC2, SDE2, DDX5, CCN2, ARMH3, MGLL, MARS1, SNCA, MAGED2, STING1, BLOC1S1, RNF123, MVP, TBC1D5, EIF4A1, TFEB, OSBPL2, PIP5K1C, DST, SEC61G, PPP3R1, STAU1, RHOA, ARHGAP1, ELAVL1, GTPBP4, PI4KB, PARP4, TYMS, MAP2K1, CSNK2A1, GSR, DYNC1LI2, RNF114, EPRS1, GRK2, USP32, RAP1A, PIGN, ALDOA, ABCE1, EML4, YWHAE, LDHA, EXOC4, NCOR1, EIF5, KHSRP, MSRA, MTMR1, GIT1, STXBP3, CAVIN1, PARP14, HSPD1, TOMM40, ELMO2, PLCG1, EIF3A, ATG14, ENAH, TEX264, UBR5, COPG2, EXOC6, RPL10A, AGK, EMC8, PCBP2, CNOT1, CPNE3, TLN1, GPC1, ADD1, MAPKAP1, CPNE1, STAM2, APEH, STX8, ERLIN2, HINT1, BAG1, EHBP1, GNB2, ERAP1, CHMP7, PACSIN3, TJP2, GDAP1, HIP1R, CAPRIN1, CCDC124, AFTPH, STXBP1, RAB8A, STX4, RPL19, RPL9, GBP2, SIRT1, ERAL1, PEX3, PEX11B, KIF4A, RAP2B, MON2, GM2A, EIF4ENIF1, PIP4K2C, FHOD1, SYMPK, PNISR, RHOT1, GNPNAT1, PPL, RPSA, COMMD4, DYNC1H1, RPL23, XRN1, GSTP1, PDPK1, SH3GL2, RAB2A, PRKAR2A, SELENBP1, CHD1L, SRI, PPP4C, WIPI2, TGFB1I1, DLG1, ADK, SLC25A17, SLU7, PPT1, ATXN2L, TJP1, PPP3CB, RPL11, AMBRA1, VPS51, ATXN10, LRSAM1, NAE1, KRT9, NUF2, SEC61B, IQGAP3, EPS15, ETV6, IMPDH2, PPP3CA, YAP1, IRAK1, GNB1, PGAM1, CTNND1, ADI1, EFR3A, EEF1G, CLEC16A, USO1, UAP1, PSMD1, AKT1, PRKRA, KCNAB2, CSE1L, RAP2A, CYTH1, GRB2, ARF6, PDAP1, CTPS1, APOO, POR, SORD, HSPA2, SLC17A5, PI4KA, SND1, AKAP10, ATP6V1D, TBC1D10B, DNAJC13, BCAP31, POLD1, HNRNPH2, CAD, GPHN, ARCN1, NECAP1, FKBP1A, CASP3, STAG2, FARP1, VEZT, RPL21, PRKCH, PACSIN2, MTERF3, LPP, TMED9, COQ8B, AP1M1, RAB35, ITGAV, NUCB2, USP9X, TAX1BP3, RRAGA, PFKP, GPD1L, HK1, CD44, STX17, CRAT, TXLNG, SNX1, FAS, DNAJC9, ATP6V1G1, ENDOG, PSMD13, DDX21, PLCD3, THADA, STAMBP, COPA, KLC1, IKBKB, DNAJC7, IQGAP1, TKT, STARD3NL, LAMTOR5, KRT10, NAA15, AARS1, CTNNB1, SEH1L, EPB41L2, DNM1L, MLKL, RNF40, TTC1, GRB10, LARP4, CLASP2, LONP2, ALDH3A2, RACK1, BAK1, PRKD2, RPL31, MYO10, NUP155, OSBP, IRS1, OLA1, PLCH1, DCTN1, VTI1A, GEMIN4, OSBPL8, KCMF1, SCFD1, KRT6A, CKAP4, STXBP5, CTTN, PLA2G4A, EXOC8, COG4, PRKACB, ACOX1, CTNNAL1, AFDN, TOM1L1, EFTUD2, KLC2, AKAP9, EEF2, HSD17B4, SPAST, PSMD3, UNC13D, ANXA5, AKT2, SNX2, GYG1, VPS50, IFIT5, CORO1B, VPS41, WASHC2C, SRA1, SPTBN2, CLINT1, RARS1, CNOT10, ARHGEF1, BUB1, RPL7A, SEC24D, ADGRG2, STAT3, NSFL1C, LSM4, PXMP2, CLN5, AIFM2, CPTP, CLCN5, GNA13, NUTF2, DYNLL1, IARS1, AHCYL1, AP1G1, VIM, AKAP12, RAB14, TTC17, RAP1B, DNAJA1, GPAA1, PDCD6IP, MTMR9, YWHAH, HDLBP, CAT, ADRM1, AMACR, IPO9, STAM, MEAK7, HSPA8, RAB21, SPHK1, STAMBPL1, PSMD7, MYO9B, DBN1, CLIC4, ROCK1, SERPINE2, NFX1, INPP4A, ECSIT, TBC1D30, CDK1, UBXN7, ABCD3, TESC, KIDINS220, RAB4A, RINT1, CNOT9, SNX8, BAD, FPGS, ACBD5, KRT5, NUP93, RPS12, SHMT2, USP15, EIF4A3, BAG4, SHC1, EDC4, CAB39, FASN, PLXNA1, GALK1, DNAJB4, RPL32, CHMP4B, RAB31, NOP58, SNX33, GRAMD1A, COMMD1, GNAS, DOCK4, HK2, EIF2AK3, IPO7, CNOT7, KIF15, CSDE1, RMDN2, RAD21, ENO1, PIP4K2B, RAB27A, WDR1, RPL26, PLIN3, METAP2, NPLOC4, MAPK1, TRIP10, NDRG1, POLR3A, PRNP, RPL36, PPFIBP1, LRRFIP1, LPIN1, TXLNA, SLC7A5, PTPRS, RNF213, AIP, VAMP2, NUP35, RABGEF1, OFD1, LMAN1, MRPL1, PLEC, EXOC7, EPS15L1, DHRS4, EPN2, FLNA, SGTA, PSMC6, USP19, SEC23IP, HSPA1A, NEDD1, ARFGAP1, RILPL1, TES, DRG1, DNAJC3, AP1B1, AK6, DNM2, HERC2, ARFGEF2, INPP5K, LDLRAP1, GCN1, EVPL, RPS9, UBXN4, NUP205, PTP4A2, RPS7, DNAJA2, INPPL1, ABCF1, SEC23A, NUP85, EIF3L, EIF4H, KRT1, PICALM, COMT, UBB, RUFY1, SPAG9, VPS13C, PEX5, TUBB, STK38L, STX10, PREP, RPL7, HNRNPH1, TMEM87A, MYH9, SNX17, PABPC1, SLC25A20, PRKAA1, RPLP2, ARHGEF40, ENO2, NIBAN1, ARID1B, RHOB, RPL13A, PARD3, CAND1, HERC1, PGK1, CAMK2D, FAM120A, RPS28, COG2, BLVRB, PPP1CA, SPART, GLO1, MRPS16, NUP107, ACOX3, TXNL4A, EIF3D, CLPX, STK26, WDR44, HSP90B1, DARS1, CLIP1, ARFIP1, VAV2, ATP6V1C1, HSP90AB1, KIF2C, FNBP1, XPO1, CHMP6, LYPLA1, AHNAK, IRS2, RPS5, ATXN3, HDAC6, CALM1, UBQLN1, COG5, PSMC5, TRIM16, ITPRID2, CAPNS1, MAP2K3, PCBP1, MSN, WDR81, HGS, ARL1, TMF1, GSDME, HSP90AA1, SMAD1, DRG2, CAPZA2, RHOF, YWHAQ, RPS16, EXOC1, CHMP5, NCKAP1, CRLF3, NUP133, CKAP5, AP2A2, OAS1, RPL30, SRGAP2, SRR, PIK3R1, SPIN1, PARVA, PEX1, ATP6V1A, FSCN1, UBAP1, CAMK2G, WASHC2A, MCM5, PIK3R4, ARHGAP17, PHPT1, SNF8, PI4K2A, FANCI, CHMP3, SEC24C, MIF, FCHO2, ARID4A, BCR, AHCTF1, NUP188, BPNT2, ARFGEF1, EIF3E, MCM7, LSG1, VPS4A, KIF11, ARHGEF11, AP2B1, SEC24A, PRC1, RHEB, ABL1, DSG1, KARS1, CSK, VCL, RPS11, ERCC6L, CSNK1D, G6PD, CNOT12, MYL6, RPS15A, HRAS, EIF3H, PDLIM5, NUP98, PDS5A, NOSIP, PLEKHA5, AP2M1, STRN, PRKCA, WDR11, SEC24B, ARHGDIA, YKT6, FTO, TRAF2, SRP9, AAMP, RPL27, GOSR1, VPS53, ANO6, RPS17, DTX3L, ARHGAP18, P4HB, GTPBP1, ADAM17, PAFAH1B1, XRCC6, LNPEP, MYD88, SLC12A2, CHTF18, DIABLO, LANCL2, YWHAB, EZR, FLNB, PTK2, RAB10, GNL3L, VAC14, PDE3A, EHD2, NAA10, JAK1, STX16, ITCH, RCCD1, XRCC5, TSC2, RAB3GAP2, RB1CC1, ARHGAP5, HTT, SEC16A, SNX3, SYNJ2, WASL, DOCK5, NME1, RPL24, SNX6, FADD, AAK1, APPL1, VPS35, GLE1, CAVIN3, MDN1, DYNC1LI1, DENND4C, LRRC41, SEC31A, TSG101, BIN1, PEX14, KIF14, COPB2, EIF4G1, VAMP8, COPB1, GIPC1, PDE3B, TIGAR, DVL1, RBSN, MCL1, EIF3K, CSNK1A1, CERT1, SYAP1, NDC80, LYN, PPP2R1A, CPPED1, ITSN1, PIK3C3, VASP, NT5E, CLTC, HTRA1, CASP4, CDC42EP3, RABEPK, RAB6B, INTS5, TPM1, CEP41, ATXN2, EPB41L1, AMFR, PARK7, PSMC4, PAICS, OCRL, MAP2K2, RAB7A, PRKCI, WDR6, ACTR3, PTPN1

Column: 41467_2024_47634_MOESM4_ESM.xlsx-Fig_3c-GeneName_3
Genes (1107): THTPA, ARMC5, CCDC43, RNF168, PSMD8, IP6K1, MCMBP, DIAPH3, KDM5C, ABHD14B, OPLAH, PLPBP, POLR2D, RRM1, RIOK3, GEMIN6, UPF1, GGCT, AHSA1, DICER1, RBBP6, WAPL, MCCC1, HEATR5A, SBDS, ZNF622, TRIM47, STAT6, SCLY, GTF2A1, CD2BP2, PDCD4, DGUOK, HDAC1, FGD4, PTGES3, NIPSNAP3A, PPID, PSMB6, SMS, COPS6, SPATS2, CCS, MAP3K2, KAT7, NUP43, DHX8, PPP4R3A, HSF1, TUBB4A, CDK6, ZC3HAV1, EIF4G3, FAHD1, GALT, HNRNPD, SKP1, TRIM32, MCCC2, AKR7A2, RIOX2, VBP1, DCTD, EIF2A, SKIC2, CROT, DHX30, KRT7, ANAPC2, UNC45A, KIF23, PEA15, ISCU, PPA1, NBN, USP24, HAGH, C9orf78, CTU2, SPATS2L, HNRNPDL, CABIN1, SLBP, ARAF, PMM2, NT5C3A, FBXL12, NUDCD2, CAPZA1, SEC14L1, HSPA4L, BAG2, ALDOC, RBMS3, GDI1, DENND4A, CBR1, RBBP7, POLA2, NADSYN1, MEMO1, AHCYL2, SUGT1, PPIL4, TNRC6B, ZC3HAV1L, CCDC50, ALDH9A1, PDS5B, GOT1, SORBS3, DUSP12, ALDH7A1, MMS22L, SMN1, RPS6KA4, MAPK9, STRIP1, ARIH1, PUM1, INTS9, KCTD10, EXOSC1, COPS8, NIP7, PSMA4, C1orf198, ANKRD28, TYMP, KDM4A, MAP3K20, OXSM, RBM4, CDCA2, YLPM1, PSMB1, BLVRA, SMC2, BAZ2A, NUP160, STAT5B, RBBP4, KIF22, KRT14, NAA16, PSME4, ATF7IP, CCT4, DPYSL3, ALDH1B1, HMBS, PDXK, USP28, MYH10, UBL7, RNF169, COPS4, EIF2S3, MTMR10, FBP1, POGLUT2, TNS3, GMPR2, PDCD5, AKR1C1, MKLN1, LAP3, CDT1, ZNF318, YARS2, XPNPEP3, GSTM3, CCT7, MBNL1, UBA3, KDM5B, RPS27, NDOR1, IFIT1, PIR, STIP1, SPC24, ACO2, ORC5, NUDT4B, EIF2B3, RTRAF, HIF1AN, OTUD4, TNPO1, SKP2, NABP2, HERC5, TRAPPC6B, MT2A, COPS5, PATL1, MAP7D1, SPR, FN3K, GUK1, MAF1, GFPT1, SMC3, RB1, FANCD2, PSMB7, LSM7, GTF2E1, FBXO7, NNMT, PAPSS1, ACOT13, MBD2, DSN1, PPP1R13L, PRDX1, ACTN4, MLST8, KNL1, SART1, DPH1, HERC4, STK38, RPE, UBR2, BANF1, AKAP17A, AMPD2, CAPZB, ELP3, PPP2CB, RIOK1, TPM2, MZT2B, STK3, DHX29, XRCC4, OTUD5, MAT2A, AKT1S1, EIF3J, PRMT7, HAUS5, ECD, MSH6, ACOT8, PUDP, PRMT3, ABHD10, GNPDA2, PSMD9, GLRX3, KYAT1, PSMD6, AASS, PSMA3, NCOA6, ARPC1B, KIF3A, TP53BP2, DHFR, MOCOS, PGLS, TUBB4B, PSMD4, RNASEH2A, AGFG1, DMAP1, ARHGEF10, ECHDC1, P4HA2, IPO8, PSMB5, NUP214, TARS1, MYL9, USP5, ELOB, A2M, HDAC7, OBSL1, GLYR1, TPRKB, GSTZ1, METAP1, NAA25, DPF2, SRP54, WDR62, NR3C1, CCT3, PRKAB2, MOCS2, UPF2, RABGAP1, CNN3, PGM3, G3BP2, PITPNA, CCDC6, EXOSC7, CDK2, SIKE1, CEP85, CXXC1, GNE, COMMD9, STAT5A, DECR1, EIF3G, HEXIM2, SFPQ, UBE2A, MAPKAPK2, TBC1D4, UBE2H, NTMT1, CEP170, FAH, DPH2, TOLLIP, GFUS, NAA20, HSD17B11, TRUB1, CACYBP, ME1, LTA4H, PPP6R2, DUS2, PCCB, ETF1, OXSR1, RPS6KA1, YWHAZ, PABPC4, NADK, TRIM26, EEF1D, PTPN23, EIF2B4, PDE8B, XYLB, FAM114A1, NFS1, NEDD4L, H2BC12, ACY1, SARS1, RBM8A, DAZAP1, ADSL, NT5C, BLMH, SKIC8, PSMB4, RUSC2, TGS1, PSMA5, LYPLAL1, RPL37A, YBX3, FBXL6, FIP1L1, PAXBP1, TPT1, SRPK2, GCLC, NFAT5, FBXO30, CUL5, ATM, CCT6A, POLR3K, DDI2, HDAC4, ELF2, GRWD1, DHPS, USP34, UBE2G2, RELA, PPFIA1, KPNA1, GSTO1, MAP2K7, CHEK1, NME3, ELP2, POLR1C, GORAB, POLR3C, TPI1, PRMT1, PEBP1, RPS3A, PRPF3, PCCA, EGLN1, NT5C2, IREB2, MID1, BNIP2, TXNL1, MAD1L1, DNPEP, SNRPD1, PCBD1, CRMP1, VARS2, PFDN5, LTN1, MYL6B, PSME1, YARS1, MRI1, PITPNC1, ANAPC5, ATOX1, TRAPPC12, TXN, ACO1, POLR2E, DNAJC21, CENPK, MAT2B, PIN1, MTHFS, TP53I3, PYGL, NUDT3, ATG4B, DDX60, PLBD1, ZMYM2, XIAP, ARMC8, TALDO1, BLTP3B, TTI2, USP40, UBA6, BIRC5, EIF2B2, PPHLN1, PGM2, TCP1, ABI1, HMGCS1, THUMPD3, GPX4, ESPL1, IFIT3, NPEPPS, PPP2R5E, HNMT, EED, ATPAF2, NQO1, GSTM1, FN3KRP, ATG7, EXOC5, TFG, RLIM, AKR1C3, CCT2, HOOK3, PTPN11, NMRAL1, WDR26, MVD, RAD23A, SKIC3, SHFL, MALT1, AACS, EVI5, ELP6, PPM1F, STUB1, GFER, DPP9, RING1, TNS4, NUBP2, MLLT3, IFIT2, FPGT, PHGDH, MOV10, NXF1, NAGK, FBXO38, GID8, REL, TSNAX, URI1, SNRNP40, HIKESHI, MRE11, HPRT1, POLR3E, POLR3F, ARMC6, PPCDC, SNRPB, DGCR8, RPS6KA3, CDC73, PSMB9, ASB9, LGALS1, BUB3, PNP, RAP1GDS1, PPIP5K2, FMNL2, TUT7, TRAPPC2, CDC27, USP13, SRSF2, GALE, RPAP3, SH2D4A, EIF2AK4, GSS, CARM1, POLR2L, PPIE, NFKB1, CARS1, CNOT3, POLR3H, TK1, RTCB, BUB1B, PRPS1, DCTN6, RICTOR, IPO11, CLP1, STAG1, NAPRT, INCENP, POLR1G, BAP1, NUP37, DPP7, RO60, DNAJB1, ALAD, RBMS1, EIF3B, ENGASE, TBCA, CDC37L1, BABAM2, TUBGCP5, GARS1, PRDX3, PRDX5, PSMD14, ARPC5, POLDIP3, ACAT2, MANF, PGD, RNF25, NRF1, TRAPPC11, MINK1, ACTR1A, AK1, PDLIM7, ECT2, DHX36, TACC3, EIF5B, FBXO21, HARS2, UPF3B, CUTC, FDPS, NEK9, RBMS2, TPX2, UBE2I, ADARB1, SERPINB8, SMC4, TRIM5, MAP2, CENPH, DIMT1, UBP1, NXN, MALSU1, TRIP4, CDC23, RBM4B, SNRPG, MTR, UCHL3, ANAPC1, GSK3A, UBE2R2, KRT16, BPGM, OTUD7B, CKAP2, ZNF687, ESD, CDK5RAP2, SRP14, PSMB3, MDH1, SEPTIN7, IFI30, PDSS2, CEP131, OTULIN, GBE1, APRT, DCAF6, DPP3, IDH1, CEP97, VARS1, PSIP1, NFKB2, CCT8, PLK1, POLR3B, AGL, PDK2, GDA, ERCC2, SRM, SQSTM1, DERA, TRMT112, GPS2, ASNS, POGZ, NAMPT, RANBP1, DUSP23, ZC3H4, SACK1D, NCKIPSD, GGH, GAMT, RNH1, MOB1B, CMPK1, RAI14, SAMD9, DCAF13, WDR48, PARP10, TRMT10A, NIT2, RIOK2, SDHAF2, NIPBL, TSTD1, ACSS2, SMAD4, ANAPC7, BPNT1, LSM14A, OTUB1, PSAT1, PSMA6, EIF2B5, IGF2BP1, ADH5, TKFC, SDSL, RIMOC1, FGFR1OP2, MEN1, RPL22, RXRA, EEF2K, METTL1, HAUS3, SHOC2, UGP2, PSMB8, SCPEP1, IKBKG, CTPS2, UGDH, GPN1, CNOT11, CCNA2, IGBP1, FBXL18, HMGCL, MSI2, RPL17, CLOCK, TNFAIP3, PGM1, NR2F2, TRAPPC8, SNRPF, VIRMA, SEPHS2, WDFY1, AFAP1, PSMA2, PKN1, HACL1, DDAH1, PC, RPL3, FH, MTA1, SRP68, NELFA, IMPA2, TRIO, APIP, PSMA1, CDCA8, VRK1, EP300, PSMD10, EIF3C, TFCP2, UBE2Z, AGO1, NQO2, SRGAP1, LARS1, ABRAXAS2, NCBP1, MVK, GON7, EIF4E2, TWF1, POLR1B, TPM3, TSR1, PMF1, HSPB8, TBC1D23, EXOSC8, EPHX2, EIF4EBP1, MTAP, PPP6C, MYL12A, FLII, LIPA, RPS21, SNRPE, ELOC, NUB1, SRP72, THOC7, AAGAB, USP11, GART, PDCL, DYNC1I2, ANAPC4, DIAPH2, HAUS4, NUDCD1, MLLT11, CEP162, RAD23B, MLLT1, WRAP53, UMPS, UBA1, CYFIP1, MAP1S, TUBG1, ELF3, UBR1, EXOSC3, CDC37, EEF1B2, EIF1AX, KRT80, PAIP1, HSPA4, GTF2E2, THOP1, HABP4, CKB, FKBP4, NFU1, XPNPEP1, WIPF1, IMPDH1, SPDL1, RANBP10, USP48, IDH2, SMG1, ACTR10, KRTAP4-11, XPO4, MTMR14, AHR, ARHGEF3, TUT1, UBE3A, UTP14A, WBP11, ARID4B, ACOT2, CWC22, HAUS8, MAPK8, DROSHA, CHML, SAMD4B, MPG, EIF2D, GMNN, CEP43, MRTFA, NRDC, NHLRC2, TAF6, ACACA, MOCS3, CETN2, CDK5RAP1, ZBTB21, NARS1, NFKBIL1, CIAO2A, IVNS1ABP, RRM2B, SMARCA5, EIF2S2, TAGLN2, GNPDA1, PPP6R1, GMPS, PDE8A, PANK4, RPL23A, DPH5, CENPF, CDCA7L, FOXO1, G3BP1, COPS2, NUDT5, ORC4, MTRR, UBE2N, SNRPD3, P3H2, CACTIN, PFDN2, YTHDF2, BACC1, RABEP2, PPA2, USP47, ANAPC16, MTMR12, HSCB, HAUS2, ADSS2, CRADD, PCK2, ITPA, WDR4, DCAF8, FBXO4, CUL2, ARPC1A, UROD, PYCR3, FHIP1B, NOL4L, NAA50, SHMT1, SMG9, HAUS6, PREPL, RSU1, PDCL3, WDTC1, POLR3D, DPP8, SRRM1, PPP2R5D, GTF2IRD1, RASAL2, CRTC3, TXNRD2, SRP19, HARS1, PEG10, ACOT7, GCLM, PARG, PSMA7, RNPS1, ANKS1A, UCHL5, URGCP, RBFOX2, EXOSC9, XPOT, CSNK2B, EXOSC2, TPP2, DCK, COPS7B, TAOK1, PTS, PER1, CAPN7, EIF3I, CCDC22, PRMT5, STAT1, CCNT1, IGF2BP3, TXNDC17, GMEB2, GRHPR, GPS1, TFAM, TSEN2, PSMG1, ACTA1, RUSC1, CUL4B, POLA1, FTH1, AHCY, YTHDF3, BCCIP, SPAG5, WASHC5, AASDHPPT, FAAP100, DLGAP5, LTV1, PPP2R5C, FBXO3, DCTN4, INTS11, DAXX, GLS, PHETA2, RSL24D1, XPO5, TBK1, SMC1A, EXOSC4, PSMD5, CBR3, ATG3, GALK2, DCUN1D1, ACBD6, CDKN1A, BTF3, GFPT2, LACTB, TFDP1, GSPT1, PPCS, TRIP12, TXNDC9, RABL6, KRT6C, TADA1, PCMT1, MPRIP, MORC2, ZC3H15, POLR2H, TXNIP, NANS, QARS1, ARPC4, DUT, EHHADH, IL18, BMI1, OGFOD1, LSM2, LYPLA2, PTPN12, CTBP2, RECQL5, OTUD3, TRIM21, UBE2K, EIF3M, PSMG2, CDC20, CNDP2, COPS3, MPI, EXOSC6, RIMKLB, PKM, TCOF1, PPAT, TRIM24, TUT4, PPP2R2A, ASMTL, MSRB3, LARP7, ELL, PDE12, PFAS, TRIM25, WARS1, LCMT1, ST13, SMAD2, TIPRL, SYNPO, SAP18, NUDT12, CDC16, SSU72, USP10, HSPB1, RRP1B, SPC25, NUDC, EIF4B, ELP1, SMG5, KYNU, MTERF4, AURKB, MED27, USP7, MPST, CAMSAP2, SFN, WDR77, RGCC, ARHGEF17, CAMK1, AKR1B1, SNRPD2, DBT, NPM3, COX19, HAUS7, TIA1, STK4, TXNRD1, MSRB2, EIF4A2, SAMD4A, CSTB, CHM, MAPK14, KRT17, CDA, PSPH, NUDT19, STRAP, TOP2B, CDK13, GPX1, ZWINT, QDPR, PAPSS2, CCT5, BABAM1, CPOX, UBE2S, COMMD8, IST1, EIF6, BRCC3, GET4, UBE2V1, UACA, MID1IP1, NCOA3, FBXO22, PARN, NOC2L, RRM2, EIF4E, RPIA, CASP14, HSPH1, ARHGEF7, TUBA4A
